Paper: PMC11869347
Gene lists read by software from the paper's tables and supplementary files (Rummagene). Names were converted to human gene symbols, whatever the organism studied; row order is not kept.

Column: IRNF_A_2466116_SM6343.docx-0-Name
Genes (10): PTGS2 NOS3 CRP CAT GSK3B MAPK14 PPARG ACTB JUN FOS
